Paper: PMC11192628
Source: Rummagene, which extracts columns of genes from supplementary tables. Genes are given as human symbols even where the study used another organism, and not in the table's order.

Column: 41417_2023_724_MOESM1_ESM.docx-0-Gene
Genes (7): CHI3L1, FN1, CD44, GAPDH, OLIG2, SERPINE1, COL1A2
